Gene lists read by software from the paper's tables and supplementary files (Rummagene). Names were converted to human gene symbols, whatever the organism studied; row order is not kept.

Genes (9): ATG16L1 CALCOCO2 GPR65 IRGM LRRK2 MTMR3 PTPN2 SMURF1 XBP1
Column: main.nxml-Table-Gene

Paper: PMC12137169
